Paper: PMC11959542
Source: Rummagene, which extracts columns of genes from supplementary tables. Genes are given as human symbols even where the study used another organism, and not in the table's order.

Column: gkaf229.nxml-Table_1-Gene
Genes (22): ATP5F1C, RSL1D1, U2AF1, RPA1, CLDN1, PURA, ASB7, LUC7L3, FAM111B, YTHDC2, CCDC6, RPA3, LLPH, CD44, RPA2, NCBP2, IGF2BP2, PPP1CC, MYO5A, SRSF3, NUDT21, ANO3
